Paper: PMC11272252
Gene lists read by software from the paper's tables and supplementary files (Rummagene). Names were converted to human gene symbols, whatever the organism studied; row order is not kept.

Column: medi-103-e39089.nxml-Table_1-Gene
Genes (23): CYP2C19, CYP2D6, XPC, NQO1, MTHFR, ESR2, KDR, ESR1, SLIT1, RRM1, CBR3, MTRR, C8orf34, STIM1, AXIN2, CTNNB1, XRCC1, CYP3A5, CYP3A4, CCND1, UGT1A1, CYP2C8, VEGFA
